Paper: PMC7446792
Gene lists read by software from the paper's tables and supplementary files (Rummagene). Names were converted to human gene symbols, whatever the organism studied; row order is not kept.

Column: pone.0237847.s002.docx-0-Gene
Caption: Biotech. GAPDH was used for normalization of qRT-PCR data. Primer sequences are available in **S2 Table**  Primer sequences used in this study.(DOCX)  Click here for additional data file
Genes (8): GAPDH IL18 AIM2 NOD2 IL6 NLRC3 NLRC4 NOD1

Column: pone.0237847.s003.docx-0-Unnamed_0
Caption: In **S3 Table**  Expression of genes involved in inflammasome pathway.(DOCX)  Click here for additional data file
Genes (6): NLRC3 AIM2 NOD2 IL18 NOD1 NLRC4
